Paper: PMC11535478
Source: Rummagene, which extracts columns of genes from supplementary tables. Genes are given as human symbols even where the study used another organism, and not in the table's order.

Column: 41598_2024_Article_78357.nxml-Table_3-Gene
Genes (13): SYT1 VAMP1 IL10 LDHA PTGS2 RPL13A SLC16A1 VAMP2 SLC18A2 SLC2A1 SLC2A3 SLC2A4 PNPLA2

Column: 41598_2024_78357_MOESM2_ESM.docx-0-Target
Genes (13): VAMP2 SYT1 IL10 SLC2A4 PNPLA2 LDHA SLC2A3 SLC2A1 VAMP1 SLC2A2 PTGS2 SLC16A1 SLC18A2
